Paper: PMC4974460
Gene lists read by software from the paper's tables and supplementary files (Rummagene). Names were converted to human gene symbols, whatever the organism studied; row order is not kept.

Column: ncomms12249-s4.xlsx-net022_tsv-Protein; ncomms12249-s3.xlsx-net022_tsv-Protein
Caption: Supplementary Data 3A list of 1D, 3D and 1D-3D cooperation in GM12878
Genes (86): CHD1, REST, SIN3A, NRF1, NR2C2, NFYA, ELF1, EP300, ZBTB33, SP1, TBP, ZEB1, CUX1, TCF3, NFYB, ATF2, MAX, ZNF384, STAT3, EZH2, SPI1, IRF3, SMC3, ZNF143, PAX5, FOXM1, BCL11A, ETS1, FOS, SUPT20H, MEF2A, PML, EGR1, RCOR1, SREBF1, BCL3, ATF3, NFE2, TBL1XR1, BHLHE40, USF2, POLR2A, ZNF274, MAZ, MTA3, CTCF, MEF2C, STAT5A, CHD2, E2F4, MXI1, ESRRA, SIX5, RFX5, SRF, MYC, ELK1, H2AZ1, USF1, CEBPB, BATF, CREB1, STAT1, IRF4, EBF1, RXRA, KAT2A, SREBF2, GABPA, BCLAF1, RAD21, TCF12, POLR3G, POU2F2, NFIC, TAF1, PBX3, BRCA1, YY1, RELA, MAFK, NFATC1, RUNX3, IKZF1, WRNIP1, JUND

Column: ncomms12249-s8.xlsx-classification-TF
Caption: Supplementary Data 7ENCODE accession codes of ChIP-seq experiments analyzed in this study
Genes (56): MAFF, RCOR1, STAT1, E2F4, RAD21, USF2, CHD2, CTCF, CTCFL, ZNF143, MAX, NRF1, EZH2, PAX5, ETS1, USF1, POU2F2, TBL1XR1, KDM5B, RFX5, BCL11A, ELF1, NFE2, MYC, TBP, BHLHE40, MXI1, SP1, SIN3A, YY1, GABPA, SIX5, NR2C2, BCL3, ELK1, MAZ, TAL1, EGR1, PBX3, EBF1, BATF, IRF4, NFYA, RUNX3, SMC3, TAF1, CHD1, ZBTB33, ATF3, FOS, BCLAF1, TEAD4, NFYB, GATA2, MEF2A, SPI1

Column: ncomms12249-s5.xlsx-net011-1D-dominant
Caption: Supplementary Data 4All DBP cliques found in GM12878
Genes (26): MAFK, GABPA, SREBF1, SIN3A, MAZ, CHD1, H2AZ1, ETS1, TCF12, E2F4, ELF1, ESRRA, BCL11A, WRNIP1, ELK1, BCL3, STAT1, IKZF1, POLR2A, BRCA1, NRF1, STAT3, SREBF2, CUX1, TAF1, YY1

Column: ncomms12249-s5.xlsx-net011-Unnamed_1
Caption: Supplementary Data 4All DBP cliques found in GM12878
Genes (27): NFATC1, STAT5A, RUNX3, RCOR1, WRNIP1, POLR2A, MXI1, NFIC, TAF1, SRF, STAT3, MTA3, FOXM1, SIN3A, IRF4, ZNF143, EP300, POU2F2, STAT1, ELK1, TCF12, TCF3, USF1, MAX, CHD2, YY1, TBL1XR1

Column: ncomms12249-s5.xlsx-net011-3D-dominant
Caption: Supplementary Data 4All DBP cliques found in GM12878
Genes (13): EP300, ATF2, CREB1, MAZ, POU2F2, PAX5, EGR1, CHD2, IRF4, FOXM1, BHLHE40, BCL3, EBF1

Column: ncomms12249-s5.xlsx-net011-Unnamed_5
Caption: Supplementary Data 4All DBP cliques found in GM12878
Genes (29): STAT1, USF2, MEF2C, ELK1, NFYB, REST, H2AZ1, SIN3A, EGR1, SRF, NFIC, TCF3, SIX5, ETS1, ZBTB33, WRNIP1, ZEB1, SREBF2, PBX3, MYC, IRF3, POLR2A, SPI1, BRCA1, TAF1, ELF1, IKZF1, USF1, RXRA

Column: ncomms12249-s5.xlsx-net011-mix
Caption: Supplementary Data 4All DBP cliques found in GM12878
Genes (48): BATF, MEF2A, ELK1, MTA3, TBL1XR1, CREB1, STAT1, CTCF, PML, ATF2, FOXM1, ELF1, POLR2A, ESRRA, CEBPB, NFIC, RUNX3, SP1, RFX5, BCLAF1, NFATC1, MAX, BCL3, RAD21, BHLHE40, MXI1, RELA, REST, MAZ, PAX5, H2AZ1, CUX1, IRF4, RCOR1, CHD1, EP300, SMC3, BCL11A, EBF1, STAT3, STAT5A, MEF2C, CHD2, E2F4, EGR1, SRF, POU2F2, TCF12

Column: ncomms12249-s5.xlsx-net011-Unnamed_9
Caption: Supplementary Data 4All DBP cliques found in GM12878
Genes (65): TCF12, ZNF143, NRF1, SIN3A, WRNIP1, SREBF1, PAX5, CHD1, JUND, ELF1, CHD2, H2AZ1, ZNF384, CEBPB, TBP, STAT3, TCF3, USF2, SREBF2, IRF4, USF1, FOXM1, IKZF1, TAF1, STAT5A, ZEB1, STAT1, E2F4, PML, ESRRA, PBX3, NFATC1, EGR1, ZBTB33, NFIC, EP300, RELA, POLR2A, SP1, POU2F2, CREB1, REST, RFX5, MXI1, BHLHE40, RAD21, EBF1, YY1, RCOR1, TBL1XR1, MAFK, ETS1, BATF, MTA3, SPI1, MAZ, MEF2C, MAX, MEF2A, BCL11A, GABPA, RUNX3, ELK1, SMC3, SRF
